Paper: PMC7212478 (part 1 of 2)
Source: Rummagene, which extracts columns of genes from supplementary tables. Genes are given as human symbols even where the study used another organism, and not in the table's order.

Column: mmc7.xlsx-Sheet1-Table_S7_CNA_DNA_methylation-driven_genes
Caption: Supplementary Table S7
Genes (246): RARB, TDRD5, LVRN, ARL8B, STK17A, ERCC8, ZDHHC11, AMFR, GPX3, SUN1, TRAPPC13, TNN, PURA, MATN3, NR3C1, ARPP21, HIP1, SLC25A46, PRUNE1, GNA12, ST18, RAD18, NAXE, HMGCR, PCDHGC3, FKBP14, PRKAA1, POLR1F, VOPP1, POLK, ABLIM3, TNIP1, EFNA3, GRHL3, B4GALNT4, CELF3, CXXC5, CREB5, AGK, CENPK, FCHO2, TMEM43, AFAP1L1, NDST1, RTN4, SKAP2, DAP, HBEGF, OXTR, SPRY4, KIAA1614, AZI2, TTYH3, SND1, PTPRN2, POGK, TMEM106B, SLC1A3, AIMP2, PITX1, LMCD1, RGPD5, MRPS14, CTNNA1, TARS1, F2RL2, ZFYVE16, MCTP1, LRRFIP2, IGIP, ZNF853, ATP6V0E2, NYAP1, DARS2, TERT, SETDB1, HRNR, TMUB1, CCDC69, DBF4, PDE1C, GPR37, RHBG, DBNL, MAP3K1, HUS1, MAFK, IMPA1, F2RL1, EIF2AK1, FSCN1, ARSI, TTC33, STING1, KLRG2, RAC1, TGFBI, GPER1, ZNF398, ATP1B1, NUDCD3, GLUL, PDGFA, FASTK, METTL25B, SEMA6C, TNFAIP8, CYP51A1, SCYL3, GRB10, SMIM3, PKLR, JAZF1, SPOCK1, SYNPO, HERPUD2, C1GALT1, HCN3, ZNF608, MRPL24, PON2, DCTN4, CCT3, ZC3HC1, CPA1, IL7R, HRH1, PCDHGA10, SCAMP3, EXOC4, RBM28, SETD9, OPRK1, PPIC, KRABD3, DAGLB, IGFBP3, PCDHGA8, OSMR, BOLA1, TGFBR2, ARL4A, PDGFRA, SPTBN1, IGSF9, UBE2Q1, EPHB4, EGFR, UBE2B, TMEM176B, AMZ1, KDM7A, HNF4G, LAMC1, PROB1, TRANK1, CRTAP, RADIL, FAM13B, RNF32, ERBIN, GSDME, CCDC136, IQCE, LAPTM4A, SUMF1, ZNF282, TNS3, UTP15, KIAA0040, ATG9B, STMN2, AP5Z1, KBTBD2, MICALL2, TBX19, SLC22A5, YTHDC2, ARHGEF28, KLHL7, VPS50, METTL13, RABL2A, NUP42, RCSD1, ARAP3, RGS4, FAM220A, PTGER4, PCDHGB4, MKRN1, GALNT10, PRR16, ISG20L2, CHCHD3, TMED7, CHRNB2, ELOVL7, SERPINE1, PURB, AOC1, GSTK1, DNAH5, RFTN1, TSC22D4, STAG3, TRIP6, LYSMD1, CDH6, CMTM6, RASGRF2, ZCWPW1, NOS3, CDK14, CADM3, LRRC56, ZMAT2, GCNT4, TMEM176A, JADE2, TAX1BP1, BCAN, BLVRA, TNRC18, ZCCHC10, BMPER, LANCL2, PI15, PCDHB5, UPP1, WDR41, PPARG, PIGM, FGF1, CDC23, SEMA4A, SH2D2A, GM2A, OLFML2B, FAXDC2, WASL, FEM1C, SNX8, CLK2, ZMIZ2, IGF2BP3

Column: mmc7.xlsx-Sheet1-Unnamed_1
Caption: Supplementary Table S7
Genes (532): SLC15A1, CAMKV, IL15, GLT1D1, ZNF772, PDE1C, ZNF583, GBP1, HRG, SVOP, B3GLCT, ASXL3, CSMD3, SMAGP, PMP22, ZNF347, RRAS, MAN1C1, NPAS3, PGAP4, ITGA3, GJC1, BEGAIN, PNMA2, KCNMA1, SLC16A3, ADAMTS19, OTUD7A, SIPA1L2, CCN5, TNS1, GABBR2, TEF, ALDH3B1, SBK1, TMTC2, RIN1, SCN3B, IRF5, TUBA3C, ETV5, FBXO27, CDHR3, TTYH2, IL27RA, PLAU, TGFB1, ARAP3, UPK1B, PEAR1, STX11, THBS1, AHNAK, PLCL1, SH3BP4, USP43, PDZRN3, ZNF85, ZNF438, YAP1, ENPP4, TMEM156, ITGBL1, SERPINB8, ZNF600, MAP3K5, ST6GAL1, PTPRN2, HENMT1, ZNF737, COL7A1, GMIP, ZNF285, OPHN1, DRD2, KITLG, CTXN2, MDFI, IL31RA, LONRF3, RAC2, KCNK9, FGF9, GYPC, IL15RA, PPM1E, ZNF582, MMP14, MYO3A, TM4SF19, SCG3, LRFN5, CELF4, CCL2, ZNF329, ZNF585A, STXBP5L, ZMAT2, FOXP2, CLIP4, VAT1L, RGS20, PTGES, ITGA9, RHOBTB1, GSN, SLC35F1, TIMP2, ITGB4, UNC80, SLC1A3, OSGIN1, CCDC80, TMC6, TNFRSF10C, ZBTB8A, COL6A2, ST8SIA3, AXL, PBX4, HTR7, TCF7L1, P3H2, TRDMT1, OPRK1, STK32C, PKD1L2, FTHL17, TIMP3, FSTL4, GPLD1, GPC5, B3GNT3, SLC45A1, SFT2D1, TNFRSF10A, STARD8, HOXD3, NFATC2, KCNK1, FAM135B, OSMR, RASGRP3, RGS7, FADS3, PIEZO2, PCBP3, ME3, HS6ST3, ST18, MAP3K8, UBA7, SMIM3, CKMT1B, APOBEC3C, RIMBP2, GPS2, CYTH4, KCNK6, KLF2, NEFL, CACNA1B, SHANK3, RBMS2, PDCL2, CES1, NRXN1, NAT2, TMEM200A, TGFBI, TRPS1, SMO, SLC17A3, PLEK2, TIAM2, SERPINE1, PDE4A, PDGFB, GPSM1, GNG11, PALM3, CARD16, ST8SIA4, ICAM1, EHD2, CPNE7, DOK6, CSPG4, FZD4, PAX5, SLC22A9, LTBP1, CRTAC1, SYT12, KLHDC8A, BICC1, GUCY1A1, CHST4, TNFRSF10D, CADM3, SAMD3, RIMS2, CDYL2, GABRE, AMER3, CCDC102A, CYP1B1, SCARF2, KIRREL2, SLC7A7, FXYD5, FREM2, SLC7A14, NLRP2, TFCP2L1, KLHL32, CPLX3, CSDC2, ST3GAL1, PAK3, SCN2A, SAT1, B4GALNT2, TACSTD2, DSCAML1, TNFAIP2, ZNF160, ISL1, EPHA5, STAG3, TGM2, RLN2, BAALC, CXCL5, PHLDA3, PKHD1L1, SLAIN1, SCN1B, BATF, MAML2, SSTR2, PRELID3A, SLFN12, GPX8, GNAO1, FLVCR2, NGEF, ZNF223, REST, SH3GL2, ARHGAP23, PLPPR1, ZNF611, EREG, FOSL1, CBFA2T3, CERS4, CACNA2D2, KRT80, LATS2, HIF3A, HIP1, MYEOV, MPV17L, CAP2, UTRN, NEK6, KHDRBS3, FAM111A, MED12L, HACD4, LPAR2, CHST1, ZNF558, TCEAL9, ZNF256, SGMS2, SLCO2A1, SOX5, NOS2, MSN, FMNL1, OLFM1, ATF7IP2, UNC13C, WNT10B, CHRNA2, GPC6, ZNF816, OSBPL6, RARG, SERPINI1, FGFR1, ANXA8, TSPAN7, ESAM, CASP4, RAB20, TGFB2, RASL12, OSR2, PAQR5, EVI5L, ABCC9, RASEF, JDP2, NELL2, ANXA8L1, ST14, TNFRSF10B, PPP1R26, DACH1, ITGA4, NOL4, RGL3, FGF19, PGM5, ZNF578, TP63, RNF144B, RETREG1, EPSTI1, ZNF528, RARB, NDRG4, RIMKLA, SLC25A36, SLC46A3, APOBEC3F, BRINP1, DPF3, NFIX, CLSTN2, CREB5, MFGE8, CADM2, PCSK1, SYT14, CHRNB4, PLEKHA2, MGLL, PALM2AKAP2, IGFBPL1, CRIP2, ZNF585B, ACOT9, ZNF100, IGFBP4, PLAAT1, SLFN13, CRACDL, KCNH7, GLT8D2, ZNF682, CFI, ZNF304, ZNF274, FAM171A1, KDELR3, TRPM3, GBP2, ITPRIPL2, ERBB2, DOCK1, SLC35F3, CHRNA3, CACNA2D1, BMP2, SERINC1, ZNF677, RASGRF1, DCDC2, DYSF, KCNB2, TLE4, OLFML2B, HPD, DAB2IP, CDK14, NSG2, MBOAT1, CRMP1, SGK1, CCDC68, ZNF264, GAD2, SLC26A7, PSG5, ALDH5A1, GALNT13, PIEZO1, KIF1A, PLEKHF1, F2RL2, APOL6, LIMS2, SEZ6L, MTUS2, MRPS25, WNT7B, PEX5L, GATA4, ZNF83, MEGF11, PLXNB3, CFAP251, MRGPRF, PCNX2, ZNF486, FSTL5, ZNF429, GRIK1, SEMA3B, AKNA, SLC16A14, STMN2, CNTN1, SCARA3, HGF, SLC37A1, CCDC82, PSMB8, CORIN, HSPB8, RBPMS2, DCP1B, A4GALT, DPY19L2, ANXA3, RAB3C, TMEM44, PTPRB, ZNF221, ACOT4, ADAMTSL4, ADGRG6, NTNG2, CADPS, DPP10, TWSG1, ATP1A3, ZNF467, NDNF, PRTG, MARK1, SESN3, CCND1, GLP2R, XKR4, RTL5, CD6, KRT17, HMX3, HTR3A, MTCL1, SP100, F2RL1, TRPV4, RYR2, HNF4G, LTBP3, KCNJ6, EMID1, LHFPL3, SP110, CNGA3, CDH22, RBM24, CTTNBP2, TBC1D22B, CALN1, ZNF229, XK, TSHZ2, PLCXD3, ZNF415, LIF, INHBB, PLPPR4, PSG4, EPHA4, FAM111B, CACNB2, LY6E, NPR1, TNS2, MSRB3, IGF2BP2, TPD52L1, XKR7, SYNE2, SULF2, REEP1, FBLN5, BCAS4, LAMB3, VIM, PELI2, C1QTNF1, RBM43, LMX1A, EXPH5, LOXL2, PPP1R16B, TBX1, WHRN, ELOVL7, MAPK10, BMPR1B, GLIPR2, TMEM63C, PTGS1, AFF2, PSG1, PCSK2, PSG9, MNX1, HKDC1, CCDC69, UNC13A, POGLUT3, RFPL4A, SPIRE1, GNG4, MUSK, FA2H, OLFML2A, ADD2, RTN1, ABLIM3, ZNF43, NPAS2

Column: mmc4.xlsx-Sheet1-Unnamed_24
Caption: Supplementary Table S4
Genes (1211): GRAMD1B, ITPKA, KPNA7, SDR42E1, POPDC1, LAMA3, DNAJB4, TRERF1, MYO5B, TMEM50B, XPO5, TFAP2E, PPT1, CD36, NCEH1, KCNAB2, ALDH1B1, BCAR3, ERBB2, INPP5A, GAS2, SAMD4B, SMO, STX11, RBP4, TCEAL8, SPAG5, MSI1, CCR10, PRR3, SLC20A2, CRIM1, NFYA, TTYH2, SCP2, EEIG1, ZNF574, GSR, TPD52L1, ELAPOR2, MYBBP1A, AFAP1L1, CAV1, LDHB, ATXN7L3B, DYNLT3, SLC7A5, LYRM2, MMD, TXLNA, SPIRE1, PDGFRA, ZMYND15, AMER1, RAVER2, EMC1, TMEM156, GAMT, SLC43A2, CAMKK2, ASAP3, LZIC, ITGA1, PTGER2, FAM178B, OAS3, IL7R, ARHGAP23, SKA3, AOX1, KIAA1586, TSR1, WDR91, PPP1R1B, FUZ, MAGT1, SLC35F2, ACACA, PRKX, TTC39A, ASB1, WASF1, CADM4, THYN1, NPFFR2, TXNDC5, POPDC3, KIRREL1, CCDC136, FZD2, ESYT1, YIPF1, GAGE2D, FCGRT, NR2C1, PDE4D, SYCP2, ZNF436, TGOLN2, FRMD6, CAND2, UPK1B, BASP1, SLFN13, NMNAT1, OOEP, ANTXR1, GNAL, PGAP4, COL4A2, KLC4, KRT23, JAM3, ANPEP, NXN, NEGR1, RHPN2, HAL, AUTS2, FBXO44, JAKMIP2, CPT2, PARVB, POF1B, RCAN3, KIAA1549, HMOX1, HHIPL1, HNRNPUL1, NAB2, APOH, ARHGEF9, CALCOCO1, SPON2, NID2, INHBB, NAGS, SYCP2L, COCH, BRINP2, PNPO, CD7, ZBTB18, FBLN2, UGT2A3, XPNPEP1, SATB1, TGFB1, KSR1, PLOD2, DDX60L, TENM4, ZFP57, NRTN, TSPYL2, ITIH2, IL22RA1, PARP10, SKIC2, CPTP, ZNF382, SEMA3F, GSK3A, UBE2G1, PPFIBP2, SLC2A4, CLASRP, TAFA4, SF3A3, EPS8, ALDH1A2, ZBED1, SYT7, OPTN, ARHGEF10L, NRXN3, PSG3, ITGA6, EPN1, CGREF1, TSPAN18, SLC1A4, RAB26, S100PBP, DPYD, UGT2B15, KRTCAP3, ESD, FAM3C, KCNH2, CILP2, POLR1B, STMN1, TBX18, TGFBR2, ST3GAL5, TRIM47, KLHL21, STEAP2, ZNF282, WASHC2C, CLGN, NCALD, MAMDC2, H1-0, GRAMD1A, SCML1, CDC7, DR1, CROCC, JSRP1, DMD, TXNRD1, TRIT1, HMGCS2, HOXA11, ETV1, SEC16B, GCNT3, IER5L, SLC44A2, MCF2L, EME1, HCLS1, EHMT2, PSME3, SLC30A8, GPX2, AIF1L, C1QTNF6, PDE6B, DRC9, BEND7, CHMP4A, SCN5A, HPGD, NR5A1, CHTF18, VARS1, RFPL4B, NTS, LRRC40, MED18, COX11, P4HA2, CAMK2D, TSPYL1, DIPK1A, ODF2L, CCDC152, ENO2, TUBGCP2, PLEKHG2, GRAMD1C, NBEAL2, SACK1D, MAGEC2, SERPINB9, ITGA3, SLC25A28, ZNF174, ASTN1, HIF1A, ROBO1, LUM, PLS3, ABCF1, SOHLH2, ANXA4, APH1B, GEMIN4, ACTN4, TLCD3A, KYNU, COQ10A, BIRC2, RASGRF2, PRXL2A, IGFBP4, CAPZA2, MAP7D3, AKR1C2, TOX, EHD4, NFKBIZ, ARSJ, GPC4, SLC16A9, NTN4, AMT, OLFML3, EEF1A2, CTDSP2, TAL1, SORD, LTA4H, SELENON, ARNT2, TMT1B, DCAF4L2, PON3, TCEA3, GRIA2, EFNB1, STAMBPL1, TES, AMIGO2, ZFP36, LOX, SAMD11, MEST, NUDT3, SAMD9, LRRN3, RPL11, TUBA3E, STK26, SYT13, GLRB, OXCT1, ENTPD2, FYN, CREB3L3, VAT1L, IL1RN, DPH5, INPP5D, HSF2, TAF4B, PPP2R2D, DNAJC8, AURKC, AOC3, PCBP2, DLG3, FMO4, LY6K, CFI, MOB3B, IL7, KCNH3, GSPT2, AHR, SYTL4, RGL1, ADGRL2, UGT2B11, MEGF8, SLC25A22, TSPAN13, EPS8L1, CAVIN3, EGFLAM, GNAI3, CCNI2, AQP11, NEURL2, TMOD2, ADGRV1, MOV10, NOL6, INTS9, DTX3, WDTC1, PDE1A, TNFRSF10B, METTL16, HOXB7, BAG2, ATAD3B, COL5A2, ALDH7A1, KLF9, LNX1, CTDSP1, GNG12, CHST4, TMEM39A, APOM, GLB1L, DAXX, FTL, ACBD4, MTFR1L, CCBE1, SLC25A42, LTBP1, GNL1, RCN3, ZZZ3, EDA, NR0B1, CFB, ACSS1, DHRS3, WDR72, DAB2, MFNG, EDNRB, ZNF324B, PKP3, SNX10, PIGW, MEDAG, LAMB2, PASD1, FGGY, MOXD1, SEMA3C, KDM4A, PLBD2, PLA2G12B, ADAD1, TDRD12, DVL1, ADPRHL1, NXF2, TCEAL4, JPH3, LZTS2, FMO3, DSEL, FLI1, SLC16A2, TUB, PTP4A2, TSC22D3, S1PR3, KLHL13, ORC3, COPG2, MAOB, TDO2, RAB36, WRN, IL17RB, HELZ2, BLNK, FHL1, TYW2, CGAS, CACNA2D4, WNT7B, SERBP1, RPP30, ADD2, LRRC31, PHTF1, MAP10, CFH, PLXND1, EHD2, ENPP7, UNC5B, SRPK1, TM4SF19, PTGER4, KDELR3, MT1G, MACROH2A2, KIF18B, ACSL4, TTLL7, PVR, PAPSS2, INF2, NES, AKR1C4, TMEM167B, PPCS, ADAMTS7, NLRP1, YBX2, RASSF9, CPN1, IKZF3, MREG, CARD6, TMEM200B, PLCB3, DPYSL3, NIPAL3, MORC4, NCAM2, ASB5, TMEM144, ANGPTL3, RASL10B, SLC44A3, UGT3A1, DHRS2, PDE12, FZD9, SYNC, LOC728743, PRTFDC1, CUL7, DNAJC12, AGRN, DCDC2, SF3B4, HAO1, CHST7, HOXA10, FBXL7, CFHR1, PCOLCE, HSD17B2, MOSPD3, SERINC2, OSBPL7, NFE2L1, SUSD5, VTN, EVI5, PMP22, ANK3, CYP2C18, ARMCX3, ATP11C, CDCA7, ACTA1, SMARCA1, MED20, LRRC27, HPD, COL21A1, EPS8L3, ST6GALNAC4, MCM3, PNMA5, RDH10, GMDS, DENND2D, STARD10, ZBTB17, SNRNP40, CDH6, ACTR6, TMEM178A, PITRM1, HSD17B14, CRYZ, SAR1B, CYP26A1, TRAM2, IKBKB, ACADM, ATAD3A, SERPINB2, PTPN18, PELP1, SVIP, CHPT1, ZBTB2, PNRC2, MAP4K4, SLCO4C1, PLCG2, ARL1, ZNF256, ZCCHC9, LEAP2, MT1X, LDLRAD3, CAMSAP3, FAM171A2, ADAMTS6, MYRF, GATA2, DNAAF5, PIGT, TLR2, GABPB2, ANKRD13A, CEBPD, MOGAT3, ERLIN2, P2RY6, ACAP3, ATP10D, MYH14, ABCA7, ARPP21, CASK, ITGAD, HDAC9, ECHDC2, APOC3, SEL1L3, DDX60, FAM171A1, CHRNE, NHSL3, PDGFC, DPY19L3, NCK2, HASPIN, EVPL, GCKR, ARHGAP8, ATP8A1, CWF19L1, CKMT1A, CDH17, TMEM150A, PDIA4, MMP19, TMEM97, PHGDH, PNKP, SYDE1, MFAP2, LTK, MKNK1, ZYX, SQLE, SYBU, RNF11, THSD4, PTGR1, LIN28A, HMGCL, DMAP1, CCDC80, GNG5, REPIN1, CLDN6, MTCL1, TDG, BEND3, SLC7A9, ADCY4, HYAL3, RNF19B, TMCC3, SLC12A7, RAP1A, ADAM23, LIMK1, THBS4, ERCC2, PRMT6, BTBD16, FLRT3, MAOA, P3H1, NUDT4, AXL, IFNLR1, NFE2L3, PREP, MN1, DAO, PIGV, PRAP1, POLR1G, BCL2, RBKS, OSGIN1, NR2F1, AGMAT, DNAJC1, ALCAM, NOVA1, PTPRN, SLFN11, ICA1L, ABCA8, SELENOP, TACC1, AKR1C1, SERPINB6, TGFA, CCNB3, DDR1, USP30, TEX11, CD109, MT1E, TSPYL4, RGL2, GNAI1, DLL4, NFATC4, ARHGEF6, ARAP2, CHMP2B, TM2D2, RRAGD, RHOF, ARID5A, PSD3, MAB21L2, GJA1, OSTM1, PRXL2B, FKBP9, DENND10, NUCB2, CHRM3, ZCCHC17, GABRB3, SEMA4D, RAB15, EPDR1, NECTIN3, PDE1C, SCN9A, SPESP1, DENND1C, SV2A, RNF157, TUBB4A, STAT6, SEC22B, PDZRN3, SYT1, CFD, TIGD2, SFXN5, SLC12A2, EPHX2, LZTS3, ELOA, IPO4, GPSM1, ARHGEF17, TMEM65, ITGBL1, ADAMTS12, SFXN3, SPAG16, A2M, TLL1, CSGALNACT2, ZNF883, CD164, FES, PTGES3, ASRGL1, ZSCAN31, LHX2, DOCK9, NT5DC2, PKIB, SLC25A24, MTHFD1L, XAGE2, GPAM, KITLG, WDR62, COL11A1, CTDSPL, MOCS1, GRAMD2B, F2R, TM4SF4, MASP1, FMO1, AGPAT4, PM20D2, RFLNB, TTC22, CKAP2L, PCIF1, CRIP2, ENPP2, TMEM164, ADAM17, KCNK5, LIN7A, TYW3, AMOT, SH3TC1, ALDH3B1, ARK2C, GAL, SLC35B4, SCNN1A, FBXO46, ZNF589, NXT2, IFIT2, PMEL, OLFM2, RIOK1, TCEAL3, PEX12, WTIP, SNRNP48, HDAC2, CCN5, VCX3A, PLXNB2, PIP4K2A, HMGCS1, WDR47, ZNF711, PWP1, B3GNT9, SLC23A3, DTX4, LRATD2, P4HA1, CETN3, FMNL1, SHROOM2, MX2, RASA3, ABAT, CYP27B1, SCARF2, CDH19, ALKAL1, TPO, PWWP2B, TFPI, MTHFD2, ZNF816, AFP, ITIH4, NALF2, ITIH5, SKA2, CAPZA1, PPP1R11, RRBP1, CHN1, PUS7, TMEM184A, SH2D4A, TMEM64, ZDHHC18, SIKE1, ADAMTS1, BSDC1, PDIK1L, MAST2, SMIM30, STRN4, TRIM28, SPOCD1, STC2, FAM153A, CHMP3, FZD7, NLRP2, RAMP2, HOXC6, TNFAIP3, DNTTIP2, CSNK2B, TEAD3, PI3, GALNT12, DLL3, VANGL2, TNFRSF21, STPG1, PLXNB3, STXBP6, COLEC11, BTN3A2, CRIP1, FTCD, ST7L, PERP, FAM3B, FAR2, PIGK, ZUP1, DNAJA4, UPK3BL1, ABLIM3, ADCY9, PARP8, HSPA12A, STXBP3, LY6E, CXCR4, HJURP, F11R, WNK4, PPP4R3C, ABCB1, CBY1, COPZ1, XYLT2, YWHAE, MCC, CHIC1, FZD8, ALB, RAB11FIP1, DPCD, PRAG1, RNF128, SLC30A10, HLF, ADGRA2, GPR155, CPT1C, BCCIP, LRFN4, LTBP2, ARSB, TBX15, MCTP1, PRDM13, CDK17, CEP41, APOC2, GNAZ, DSC2, CNTNAP2, IGFBP2, SPARC, GCC1, MAT1A, TSPAN6, BCL10, GALE, ZNF175, LRRN2, YBX3, PDE1B, PHKA1, C2, RBBP4, EREG, CES3, MTF2, MAPT, LPAR3, MYOM1, CCDC8, LTV1, LCP1, FGF14, UPF3B, KCNK1, COL4A1, ZNF766, PLPP2, SCIN, APBB1IP, ZNF385B, EXTL2, VGLL3, RAB11FIP4, SERPINA10, RPF2, SLC35D1, ABCB4, CLCC1, DDX4, P4HB, IP6K3, TESC, C2CD4A, MAP3K14, AMDHD1, PODN, GPBP1L1, MCUB, MRAS, CALB1, LZTS1, FGF1, NBL1, DOK4, REEP3, PCDH1, TFRC, ERO1B, ACSL6, TAF13, SLCO1B1, DRAM2, NCAPH, IKBIP, FGFR2, SLC39A6, ARHGAP18, HS3ST6, STRADB, ATP6V0D2, NR1I2, LYVE1, HKDC1, TCHP, BAG6, GK, ALPK3, SCMH1, BTN3A1, UGT2B4, PTPRS, SEMA3D, F11, CYP2J2, UGT2B7, GUCA1A, PLPP3, SLC35F3, KIAA1549L, DNAJC6, ZSCAN18, KCNT2, VPS52, ZBTB24, SNX7, TRO, C2CD4B, ERP27, TLCD5, TP73, VAV3, HNMT, PRRX1, DCHS2, ZNF280D, KCND1, CTSV, PBK, RARS2, BBS2, GLRX3, ATP6V0A2, EPHX4, RNF217, CDC50A, SLC1A1, FAM131C, CLMP, FXYD2, SUPV3L1, FOXD2, HECTD3, AGTR1, GSTM2, EMP3, CRYBG2, ASGR1, CREB3L1, M1AP, NLRP4, CD44, METAP2, ANXA6, SLC25A23, SP100, CITED2, NUP62, OSGIN2, INPP5B, ACSS3, SHE, CNPY2, DNER, BEGAIN, EXOC3L4, CPT1B, TTC19, RPF1, ZNF618, KLHL29, MRS2, VWA5A, TOR4A, EIF5A2, TENT5A, GJC1, ECE1, ACP5, ADAM9, CHST11, PLEKHM2, PLG, CPNE8, CHRNA5, PSRC1, ABCG2, LATS2, SEMA3A, RAB20, CIDEC, FGD1, AGMO, NXPH4, PKHD1, MAP3K20, VAV2, ZNF853, ALDH18A1, TSN, PCLO, HMGN2, PSMD11, KCNC4, TRAK2, UBE3C, GRIPAP1, ATP13A2, BCAT1, MAGEB2, GOLT1B, PRSS21, STAT2, CLDN19, MGAT3, ZEB2, COL14A1, REPS1, IFI16, GARRE1, CPB2, KIFC1, PLEKHA1, ACE, ABHD14B, ZNF738, XPO7, VTI1A, EXOSC10, SLC66A1, LIPA, GULP1, EXTL3, GLTP, IFIT5, PTEN, ANG, ARAP3, ID4, ASAH1, SYNE4, UCN2, TDRD7, DLG5, FAM107B, SCFD2, RBM23, ELL2, SLC10A4, TMEM107, DLGAP1, PGM1, DDC, IGFBP1, SYMPK, B3GALT5, APOBEC3B, CCDC25, THBD, DBN1, ADGRG5, CD46, COL12A1, PALM, ISM1, RPP40, PIGS, SH3GLB1, SRSF12, ERICH5, ALDH1A1, PRKD1, CTBS, SLC2A9, APOA1, DHCR24, TUSC1, SAYSD1, NQO1, ANGPT2, CHST9, ITGA2, SEMA3E, KNG1, IL1RAP, STEAP1, FUT8, MTARC1, ACTL8, BCAM, SMAGP, HMGA1, AP4B1, GREM1, CES2, RTCA, DEPDC1B, UGT2B10, MID2, NRAS, MARVELD1, IFIT3, NEXN, RAB31, CCDC69, BTF3L4, CTF1, NCAPG2, CD24, PALLD, ELOVL5, DUOX1, PAM, RGL3

Column: mmc4.xlsx-Sheet1-Unnamed_36
Caption: Supplementary Table S4
Genes (349): LRFN4, TMEM86A, KNG1, PCBP3, NEU1, KLHL29, SCN9A, TMEM65, TUSC1, CD24, DNAJC1, RAB36, PSME3, SEMA3A, CDCA7, ACSL4, IL13RA1, PKP3, PLXND1, ELOVL5, TOX, STEAP2, GPC4, AURKC, OXCT1, DRC9, LTV1, DLGAP1, GNAI1, PRTFDC1, RIMS2, TGFA, RIMBP2, EFNB1, MTARC1, DYNC2I2, JSRP1, ERICH5, THBS4, PTGER2, FKBP5, NCSTN, XAGE5, RNF43, DDX4, TSPAN6, TCEAL8, DSEL, NPFFR2, EXOSC10, NLRP2, KRT23, LAMA3, CHN1, ISM1, ST7L, ACTA1, TIGD2, IP6K3, NQO1, TFRC, PLBD2, ATXN7L3B, COL14A1, HOXD10, RGS4, LCP1, HCAR1, PLPP4, CNTNAP2, ZNF662, CAND2, FRZB, PPP1R1B, SYT1, DDO, TDG, GNAL, SQLE, NXT2, SRPX2, B3GALT5, SHE, DYNC2H1, ACE, UNKL, RIMS3, P4HA1, PDIA4, EFNA5, PRXL2A, ITGAD, SAMD11, ABCC9, SF3B4, MCUB, NAP1L2, LTK, HCLS1, ERBB4, MCM3, SEC22B, DENND1C, CACNB3, AOX1, PRRX1, RNF157, ANGPT1, BCL2, CALCOCO1, DCDC2, GSPT2, DCAF4L2, CD46, GABRQ, NMRK2, PSD, ECD, MOB3B, CXCR4, ZNF468, TPPP3, TMEM144, CPNE2, MMP11, LY6K, AGPAT4, KCNH3, HS3ST6, BTN2A1, CETN3, TEX11, NECTIN3, GULP1, DPEP3, HMGCS1, SYTL4, TSPAN13, ABCA8, TRAM1L1, ATP2A3, CHST9, SLC37A2, COL6A3, GSTM2, NPDC1, RAMP2, SLC16A9, ADAMTS5, OOEP, TAL1, SAMD9, STAT2, NAV3, PASD1, LRP3, LRRC7, CASK, GAB4, DPYD, PPP2R2D, CD36, TMEM97, DIO3, ITIH5, KITLG, KIF2C, MRPL45, ITIH2, ITGA4, B3GNT9, ARHGEF6, PLS3, CASP3, REPIN1, SPAG16, ADGRV1, CD33, TRIM59, CSGALNACT1, ANXA4, PSG3, ALCAM, FAM162B, FXYD2, PTGR1, RRBP1, BBS1, PIGW, TIMP3, HSD17B2, CUTC, SGSM3, GPRIN2, FTL, KIF18B, ITGA7, PGM5, MAP2, FAT4, CHST7, CROCC, CD40, TRIM24, KLHL13, ECE1, NCEH1, PHGDH, SLC2A4, LDHB, ZCCHC17, SEMA3C, LOX, SLC2A9, SNX21, ALDH1A1, NR2F1, MAOA, PUS7, CHST4, NRIP3, ESD, SLC43A2, MAOB, PARM1, STK26, SEMA3F, ADAD1, EGFLAM, ATP6V0A2, DTD2, EVPL, NLRP4, ZFP57, GRIPAP1, FGF19, ACTG2, ST6GALNAC5, TFPI, ACTL8, NRARP, ENO2, CAMK2D, PCLO, TLCD5, SEMA3D, AHRR, PRSS21, PLPP2, FAM110C, RNF125, SCNN1A, PAQR8, DNAJA4, DCHS2, SDR42E1, C1QTNF6, FGFR2, JAKMIP2, GRAMD1B, PANK4, COL5A2, PTK2B, BEND3, KLHL22, SCML1, SLC39A8, ADCY5, MMD, RHPN2, SFXN2, FAM153A, ALPL, PNMA3, TRIQK, TENM4, MPP1, DUSP4, COL21A1, MASP1, SLC16A2, CD7, ZUP1, RBM23, WDR91, FUT3, P3H1, GLRB, MTFR2, POLL, GLI2, PITRM1, XPNPEP1, IL2RG, APH1B, MID2, DEPDC1B, PLSCR1, AMOT, VPS52, ADAMTS1, MAGEC2, ANGPTL4, PLEKHM1, PKHD1, FAM3B, SRSF12, ACACA, NHEJ1, C2CD4A, CPNE8, MAGEE1, HOMER1, PRKACB, FES, KLHL41, CTDSPL, BCAM, HSPA12B, HLF, PLOD2, HOXB2, PLCB3, CYP26A1, ZNF277, MRS2, ETV1, OSBPL1A, GRIK2, ZSCAN18, NFE2L1, MCCC2, MAN2A2, TMEM234, VWA5A, HECW2, CDH19, STPG1, KLHL26, MCOLN3, KCNJ2, MT1E, SLC12A2, CCR10, PHTF1, TDRD10, STRADB, NOVA1, MORC4
